Paper: PMC12260040
Gene lists read by software from the paper's tables and supplementary files (Rummagene). Names were converted to human gene symbols, whatever the organism studied; row order is not kept.

Column: 41598_2025_Article_10850.nxml-Table_1-Gene
Genes (7): CRP, FLAD1, MRPS15, TBCE, TRNT1, TSR2, VPS18

Column: 41598_2025_Article_10850.nxml-Table_2-Gene
Genes (7): B2M, HPX, MCTS1, MT-CO1, MT-ND2, OPTN, TRAPPC2

Column: 41598_2025_Article_10850.nxml-Table_3-Gene
Genes (9): CLPTM1L, CNTN5, HYCC1, LAMP5, NXN, PTDSS1, SCRIB, TMEM11, USP46

Column: 41598_2025_Article_10850.nxml-Table_4-Gene
Genes (7): AGR2, ARPIN, B2M, IFI30, MARCHF2, MTTP, VPS25
